Paper: PMC8119206
Source: Rummagene, which extracts columns of genes from supplementary tables. Genes are given as human symbols even where the study used another organism, and not in the table's order.

Column: jciinsight-6-145928-s049.xlsx-Sheet_1-feature_id; jciinsight-6-145928-s049.xlsx-Sheet_1-GeneID; jciinsight-6-145928-s048.xlsx-Sheet_1-feature_id; jciinsight-6-145928-s048.xlsx-Sheet_1-GeneID
Caption: Supplemental Table 5
Genes (333): TLR2 PTAFR LAP3 FN1 FADS2 PLEKHO1 P2RY6 FADS1 GBP1 ADAMTSL4 PRKCD TRPM2 CA1 LMNA NCF2 TNS3 ENG EMP1 CSF1R MEFV DMXL2 SLC49A3 PLXNA4 LILRA6 RAB7B PLAUR LST1 RGS12 IRF5 STAB1 LILRA2 DMTN CCL3 PEA15 RGL1 EGR2 ZC3H12C LPAR1 GSN FTL CD276 RTN1 MS4A7 ADAP2 MMP14 ITPRIPL2 SPP1 NFE2L3 HLA-DMB SPI1 STEAP4 CD33 MMP9 HLA-DRB5 EMILIN2 EPHB2 C5AR1 GNA15 PILRA PCDH1 MSR1 SASH1 NIBAN2 MNDA KCTD12 IFNGR2 SLAMF8 CD300LF LPL LILRB2 RPL39 ANXA5 TLR8 UNC93B1 SLC8A1 CES1 ITGAX ZBTB16 FCER2 DAGLA LILRB4 ETV7 GPC4 NFAM1 IL4I1 TIMP2 CXCL9 SECTM1 OSBP2 MCTP1 ADAM28 IFITM3 SERPINA1 CCR2 SLC15A3 DYSF HLA-DMA CST3 ALDH3B1 HSD3B7 LRP1 SRC TLR4 NLRC4 CTSD LRRC25 OLR1 ACSL1 MILR1 ARHGAP31 NCF4 GNB4 CYFIP1 KLRF1 FAT4 RAB13 ATF5 ALDH1A2 RUFY4 DUSP6 IL1RN TMEM150B FZD1 RIN2 IGSF6 AQP9 HLA-DRB1 SIGLEC1 SEMA6B CIMAP1B KLRB1 LOXL3 DCSTAMP TGFBI HLX GAA NAGK GAS2L1 HCK CDCP1 BATF2 ANKRD22 NPC2 SDC3 DAPK1 LTBR PLXNB2 AK5 A2M KLRC2 CCL24 ASGR2 NECTIN2 FLVCR2 DOK3 GASK1B SCIMP NTN4 ADAMDEC1 SPTB KLRC1 MFSD2A CD63 HSPA6 HLA-DPA1 CDKN1A DGKK CYBB CXCL10 YPEL4 FZD2 PLA2G4C LRRK2 MPEG1 STX11 GRN AHRR HLA-DQB1 PSTPIP2 GPR84 CTSL TMEM51 LGALS9 TNFRSF9 TCN2 CAPG CYP27A1 TNFAIP2 DRAM1 MYOF PLBD1 ICAM1 MT2A CTSZ GSTM1 MMP19 CCRL2 TMIGD2 NCF1 MARCHF1 MS4A6A CTSH NEK6 ACP5 PFKFB4 KCNJ10 CD300LB SLC31A2 SIGLEC10 COXFA4L3 ANPEP IRAK3 DHRS9 PSAP CSF2RB RHOU SIRPB2 ARHGAP22 NOD2 SLC2A6 PAX8 TLR7 ADAM9 EPSTI1 SLC7A7 MYCL SIPA1L2 SEMA4A HLA-DQA1 CLEC10A FGD2 LHFPL2 CD14 ABCC3 AXL FGL2 ACP3 SPHK1 SLCO2B1 FAM20C CD36 CRISPLD2 TYMP DOCK4 FCGR2A LILRA1 P2RX7 CCL2 PLA2G7 SIRPA MRC1 SCD GLUL OSCAR NAIP LRRN1 KCNMB1 MITF SCARF1 NID1 IL18RAP FXYD6 STAT1 CSF1 ARHGEF11 KCNE3 LILRB3 AHR CLMN CYP1B1 GPNMB HK2 ANXA2 PDCD1LG2 ALAS2 NRP1 LILRB1 FPR3 SHTN1 PRKACB EPB41L3 KCNJ2 APOL4 MRAS WARS1 GZMA NRP2 CTNND1 TRIM58 CTSB MGAM TTYH3 SLC1A3 FCN1 ADAMTS1 ALDH1A1 FGFBP2 CLEC4E SLC37A2 HEMGN CCR1 TLR5 H1-0 CLEC7A RAB39A TFEC WDFY3 LYZ ADGRE2 TNFSF15 AIF1 ADA2 CTSS APOBEC3A RBM47 USP53 CYP2S1 IL1B ARHGEF10L NLRP3 CUEDC1 LGALS3 TIFAB ARPIN CARD9 TYROBP SERPING1 PLD3 VDR HBB ALOX5 ZNF385A LGR6
